Paper: PMC12178937 (part 2 of 4)
Gene lists read by software from the paper's tables and supplementary files (Rummagene). Names were converted to human gene symbols, whatever the organism studied; row order is not kept.

Column: mmc6.xlsx-L_MT1_KDvsL_C_deg_all-gene_id
Genes (229): MANSC1 NTN5 PPP6R1 RMND5A TMEM218 PGLS NRIP2 AVL9 ARHGAP1 ULK1 AGO4 GALR2 PPP2R1B CLDN11 TSEN2 ZHX1 NEK3 ZNF124 PPP1R12B SRPX2 SNX19 TSPAN5 KCNMB3 ANXA11 FAF2 MAST3 LRRC17 ATP11C BRIP1 ME2 SNRPB TUSC2 CCDC148 SLC7A14 MEF2D ELAC2 ERI1 NKIRAS2 SYNPO2 PTGES ESYT1 PXT1 TNRC6A MAMSTR LYSMD1 CDKN1A ACTR2 STAC2 NXPH3 LST1 LYNX1-SLURP2 TMEM81 MEST TUBG2 GLYR1 NTN3 MYADM SKOR1 NME5 RHBDL2 TAS1R3 UNC13A UTP18 NOS2 INHA HEPACAM RRM2 RNF167 EMP1 KRT14 FOXC1 AK7 SNX31 TOMM40L RTKN2 BAX CASZ1 TAS2R1 DTWD2 HHIPL2 GXYLT1 ACTA1 TWSG1 ANO1 ATAD2 C16orf96 UBE2T SLC39A6 UPB1 HECTD3 DGKA TNPO2 CHAF1B LIMS4 APOA1 EIF4EBP2 TMEM123 MTHFD1 REXO1 MOB4 ZDHHC23 ZNF69 IGF2BP2 RAB21 CRTC3 PTTG1IP MAP7D2 DUS1L NIPAL1 DUSP16 UNC79 CLCNKA FRG2C MT1G PDPK1 E2F2 CDIN1 HLTF TUBA8 SLC41A3 HERC2 LNPK RUFY2 G3BP1 SGSH CEP57L1 GALC LSM12 RASSF3 PIDD1 TUB HJURP EXT2 GINS2 SERAC1 PRDM4 TP53BP2 SPRED2 ARHGAP20 IER5L LRRC34 PLSCR4 NOTCH2 KAT7 TNFRSF18 NTAQ1 PLAGL2 TMEM267 KRTAP1-5 UBE2V1 ASIC4 SH3BGRL2 SUPT16H MYO7B GKN1 BSN ZWILCH CDH20 FUT4 RAB5A HMGA2 UTP15 ITPKB IL6R WFDC1 VIPR2 RFC3 CHI3L2 AKR1A1 EYA3 CENPU CLSPN ITGA9 FHOD1 SPON2 DMC1 CDKN2AIP ME3 FAM111B DHFR ERC1 POLR3F PSKH1 SHISAL2B LRIG1 SYS1 UBE2W ADA SERF1B PDXP MCRIP1 MALL GARRE1 GALNT7 SUOX MNS1 SLC45A3 RSPH10B2 GPHRB NARS1 CEND1 SECISBP2 SYT7 KLHL31 TMEM221 GPX1 ATP2A1 KLHL8 JAM2 ACP4 ZNF799 ZMAT1 DNAL4 C12orf43 TBC1D22B SMIM45 BLM MTIF2 UBE2Z SLC66A3 GDF15 AGAP5 BEST2 LOC128125822 CDH15 EIF3CL TLNRD1 FAAP24 PDE1B

Column: mmc6.xlsx-L_MT1_KDvsL_C_deg_all-gene_name
Genes (229): SECISBP2 AKR1A1 FRG2C AGAP5 TP53BP2 PLSCR4 LSM12 DTWD2 GALR2 SUPT16H UTP18 TMEM81 RUFY2 PDXP RTKN2 SH3BGRL2 ADA TNFRSF18 CLSPN MTIF2 ZDHHC23 MEF2D MOB4 MCRIP1 PTGES GXYLT1 REXO1 RASSF3 HMGA2 FOXC1 SLC41A3 LNPK SERAC1 DGKA FHOD1 NARS1 CHAF1B PSKH1 EXT2 SLC7A14 SERF1B MYO7B MNS1 HHIPL2 ARHGAP20 PRDM4 HJURP MT1G RSPH10B2 AVL9 ANXA11 ARHGAP1 PPP1R12B MAMSTR MEST ITGA9 RAB5A TAS1R3 TUBA8 SLC45A3 SKOR1 UBE2T TLNRD1 LYNX1-SLURP2 NEK3 BRIP1 C12orf43 ATP11C CLDN11 IER5L HEPACAM ITPKB GALC BLM LRRC17 SUOX GINS2 KLHL8 HLTF FAF2 UBE2W EIF3CL MAST3 SHISAL2B TSPAN5 ANO1 BAX RMND5A SPRED2 LST1 KAT7 SLC39A6 CENPU TWSG1 KRT14 SYT7 TBC1D22B NIPAL1 GPHRB IL6R EIF4EBP2 NRIP2 PTTG1IP ME3 ME2 CCDC148 AGO4 GARRE1 TAS2R1 UTP15 PPP2R1B PGLS SRPX2 NTN3 ZNF69 TOMM40L CHI3L2 TMEM123 NME5 RAB21 GKN1 SYS1 DNAL4 E2F2 CDKN1A PXT1 TMEM218 NKIRAS2 WFDC1 LIMS4 DUS1L STAC2 MTHFD1 SYNPO2 RFC3 JAM2 CDKN2AIP ZMAT1 TNPO2 SNRPB CDIN1 MAP7D2 ELAC2 ACP4 NTAQ1 UPB1 FUT4 ESYT1 CRTC3 UNC13A AK7 KRTAP1-5 FAAP24 ATP2A1 ZHX1 POLR3F TSEN2 FAM111B NTN5 SNX31 HECTD3 PPP6R1 KCNMB3 LYSMD1 TMEM267 CDH15 CDH20 APOA1 PDE1B EYA3 MALL PDPK1 IGF2BP2 SMIM45 ATAD2 EMP1 ZNF799 GPX1 SLC66A3 RNF167 ASIC4 ACTR2 LRRC34 TMEM221 UBE2V1 ERC1 NOTCH2 BSN PIDD1 G3BP1 SGSH SNX19 INHA GALNT7 PLAGL2 CEND1 ERI1 TUSC2 ULK1 ACTA1 UNC79 ZWILCH NOS2 GLYR1 MANSC1 DHFR CEP57L1 DUSP16 CTAGE4 ZNF124 NXPH3 RHBDL2 HERC2 LRIG1 BEST2 GDF15 TUBG2 TUB SPON2 CASZ1 RRM2 C16orf96 DMC1 TNRC6A KLHL31 UBE2Z CLCNKA MYADM VIPR2

Column: mmc6.xlsx-L_MAFF_KDvsL_C_deg_all-gene_id
Genes (157): ARHGAP20 DLG3 TAS2R1 PIP5KL1 ABCA8 ZNF33B TDP1 MTF2 ACTA1 ENTPD6 BAHD1 ATP8B4 TBCEL PGAP6 DNAJC2 MYOCOS SVIP ASIC4 TMEM94 CYP26B1 DLL1 BRD1 AVL9 HLX RGPD6 ADA CAVIN2 GLYR1 RGS4 ANKRD18A CYP46A1 RASSF10 FAXDC2 CACNA2D2 TRIM34 LOC128125822 CCDC89 ITPRIPL1 ATP2A1 CABP1 SULT1A1 POLR3GL NME5 SRPX2 MGARP STPG4 IL6R HMGA2 SLC47A1 CHI3L2 MED28 PPIL6 SPATA18 NR1I2 SH2D3A CHFR EMP1 SMIM45 TMEM106C ANAPC4 KRT16 RNF38 ZDHHC18 AGO4 EI24 UBE2O SENP3 PTGDR2 LMBR1L ACVR2B ARPC5 RPL26 FREM2 EIF3CL FGF14 PTPRC UTP18 RGS7BP SEMA3C IFT38 SCML1 SOCS3 PTGES3 ISCA2 MRPL44 ULK1 SECISBP2 MAFF MESP2 ZNF467 TLNRD1 TSEN2 TMEM248 C10orf67 SHISAL2A CLDN11 TNXB NXPE3 GALE B3GNT5 LRIG1 VWCE ZDHHC23 ZNF541 SDC4 ARSJ FAM117B TOR2A KLF11 L1TD1 USP44 TNIK DTWD2 SLC7A14 SNAI1 ROBO2 SLC25A13 LYPLA2 GALC LIMD2 NIPAL1 AIF1 GXYLT1 EXOC2 SEMA3D IL13 USP51 GIPC3 TUBA8 FMO1 PLEKHJ1 MTHFD1 ZDHHC7 ST6GALNAC4 DICER1 TMEM221 DES PUDP HHIPL2 IL1RAPL1 GATA6 ARHGAP6 TNRC6A U2AF1 GRIN2C SCRIB TEKT2 BCAR1 MAGED4B EIF4EBP2 PNRC2 SUOX IGF2BP2 DUSP16 C9 CMKLR2 YOD1

Column: mmc6.xlsx-L_MAFF_KDvsL_C_deg_all-gene_name
Genes (157): CCDC89 TMEM221 PTGES3 USP51 ANAPC4 PUDP TMEM106C EMP1 TAS2R1 TDP1 IGF2BP2 DES U2AF1 HLX TNIK ADA ATP8B4 MMP23B CMKLR2 RASSF10 SCML1 AGO4 MAFF ABCA8 TRIM34 ITPRIPL1 ULK1 ARPC5 EIF4EBP2 LIMD2 STPG4 ST6GALNAC4 ATP2A1 FAXDC2 ANKRD18A SPATA18 SDC4 C9 DUSP16 LMBR1L MAGED4B SMIM45 NIPAL1 SUOX BAHD1 ARHGAP20 TEKT2 SHISAL2A TOR2A SEMA3C RGS7BP SH2D3A YOD1 SENP3 ARSJ CHI3L2 L1TD1 SOCS3 BRD1 AIF1 ZNF541 ISCA2 CYP26B1 FMO1 PPIL6 PTPRC TBCEL ASIC4 PLEKHJ1 RPL26 HHIPL2 VWCE IFT38 RNF38 CLDN11 SULT1A1 FREM2 MRPL44 SNAI1 SRPX2 LYPLA2 GXYLT1 SEMA3D DLG3 IL6R EIF3CL RGS4 KRT16 USP44 RGPD6 ACTA1 TUBA8 ACVR2B GALE SLC25A13 POLR3GL MTHFD1 ARHGAP6 UTP18 CACNA2D2 PGAP6 CABP1 PTGDR2 DICER1 SCRIB UBE2O ZNF33B GIPC3 LRIG1 CAVIN2 EXOC2 TLNRD1 GALC TNRC6A EI24 IL13 BCAR1 CYP46A1 ZDHHC18 SLC47A1 FAM117B DLL1 MYOCOS SLC7A14 HMGA2 MGARP MESP2 SECISBP2 NXPE3 TMEM94 CHFR ZDHHC7 TNXB GATA6 ROBO2 TSEN2 GRIN2C B3GNT5 GLYR1 ZNF467 SVIP NR1I2 DTWD2 ENTPD6 C10orf67 TMEM248 KLF11 ZDHHC23 NME5 PIP5KL1 IL1RAPL1 MTF2 FGF14 MED28 PNRC2 DNAJC2 AVL9

Column: mmc6.xlsx-L_MT1_KDvsD_MT1_KD_deg_all-gene_id
Genes (1284): CRY1 XBP1 GOLGA4 CNBP SPHK1 DUSP11 PIK3CA CCDC90B ZNF596 LRRC75B ATP13A3 SYT15B NUFIP2 PRKCE F2 FRAT2 IRAK1BP1 LAMB1 HINFP RHBDL1 MYO18A PACC1 NAIP DNAJC2 PCF11 USP7 ZC3H15 GMEB2 HEY1 RAB35 AIMP2 RNF145 TASP1 SYDE1 TESK1 BAG5 ALG14 GABPB1 SHPK LBH ZBTB21 BARD1 ZNF324 JUNB RGS14 H2AX ETS2 ANKRD27 NEK8 KITLG RIOK2 OSGEP NUDT13 PTGES3 ZMYND19 IP6K1 SCAF4 RBBP6 RBM43 CCDC186 MAP1S VMAC CCNG2 SNUPN CDR2 RIPOR2 CCDC71L ZNF763 DBP GPR75 ZFP42 SF1 ALKBH6 TTLL1 C2CD2L DNAJC25 WIPI1 ZNF547 MED26 UPF3B MYC TNPO1 USP36 PPRC1 DNAJC22 CEP57L1 HAPSTR1 UBQLN2 MRPS24 LRRC4C AKNA RBM15 CEP68 PHLDB2 SOWAHC PPARA AKAP7 MYPOP CRK CD200 SLC19A2 PLEKHM2 BNIPL SLBP GET4 SRP68 ZNF682 VPS26A SEC24B PTGFR TPRA1 CNOT4 KIF5A TBC1D25 SDCBP RBM39 NR6A1 SCYL2 CSNK1G1 MEX3C TPST1 TAF1A MSL1 MAP4K3 GPN2 DNAJB4 MORC2 SWAP70 RAB1A ZNF345 SMG1 INAVA TTC34 TST AKAP5 TMEM107 ZNF408 GALT DUSP16 PEX2 CNGA1 RYBP TEF ZNF280D KDSR FAXDC2 RLF SUOX BRPF3 MRNIP NTAQ1 DNAJA1 ZNF470 RAB5A NAA30 PDXK AVIL SLC51A WDR73 STX5 CLCF1 SLC25A25 POLG TMEM88 ULK1 EIF5 HS1BP3 RND3 DDX3X PXMP4 TP53BP2 C1orf74 BACH1 ZNF667 SCYL1 HNMT SS18L1 KBTBD8 POFUT2 TNS3 METTL5 MRPL16 ADNP2 OSGIN1 TLCD1 SAFB2 HNRNPF CACYBP PAOX LARP4 RNF20 TMEM61 WDR55 FOS CFAP184 BAHD1 ZNF654 RCC1 MAP3K1 SKP2 GNL3 TXNL1 ZFAND5 TLNRD1 CSGALNACT2 DUS4L PNLDC1 CSRNP2 GCNA SLC41A2 SLC35C1 SLC30A1 ZBED4 UBC CDC34 CSRNP1 APAF1 KCNE4 TMEM69 TTC27 TRIM16 ANKRD10 ZCCHC2 EDN1 SPRY2 NANP KIFBP DMC1 AMDHD2 DERL3 GOLPH3 ZNF451 SPART SSTR1 SERTAD1 ZFP36L1 GNPNAT1 MSANTD3 COA7 ZNF598 SLC25A12 WRAP53 BTG3 GOLT1B GLCCI1 INSIG1 SPEN RALA EDNRA MGARP ZBTB5 DGKE IST1 FEM1C YY1 STX1B FRY LMTK2 TUT7 ZNF488 SRRT IFT81 AMMECR1L MIS12 FKBP4 MAFG RNF24 TSPYL4 PRDM6 SUCO LACTB TBX18 APPBP2 ZNF460 TRAF6 DPYS MXD1 FNIP2 ZNF140 AKIRIN2 KIAA1586 CLCN6 ZNF681 WDR33 STC2 DHODH H6PD PKD1L1 TRIB3 TAF7 VPS18 PPP1CB DPH6 ATP6V1C1 SOX9 ELF3 PRR16 TMF1 RIOK3 ZNF550 ZNF71 KDM6B ABHD15 ACACB DYNLT2 MSANTD7 OSBPL2 GIN1 PPP4R3A XPA NOCT HBP1 ZBTB2 RGS20 LDLR WDR31 SLC22A14 NUAK1 DHX34 SFTPD ATP6V1E2 GPER1 AKIP1 SPATA33 BAG3 ANKRD12 BTF3L4 SIAH2 GOLGA6A CHMP1B UBXN7 ZSCAN5A VCPIP1 CCNT2 TXNDC12 SLAIN2 RNMT KBTBD3 RFC3 FKRP CHRNA10 RIPOR1 C9 PIK3R3 ATG101 ZMYM3 ZBTB1 CDC37L1 ZCCHC14 L3MBTL1 JADE3 ZNF835 JARID2 RASSF1 C17orf67 FOXK2 YIPF5 PTPN18 ACBD4 TSKU JADE1 ANAPC4 GKN1 SHROOM3 CLN6 POM121 DCAF16 ZNF417 MANSC1 PTCD2 FRMD8 AP5Z1 ABCB6 PPIF B3GALT9 UBE2B GNA13 PIK3IP1 NFE2L2 FBXO30 HNRNPH2 ORC6 SLCO1C1 YTHDF3 ETFRF1 PDIK1L TSPYL2 NRBF2 PANK2 TIFA ADGRB2 ZBTB14 SETD1B LZTS1 RSBN1 SLC17A5 RIPK1 MISFA NR4A3 AFP DCAF4L1 IRGQ L3MBTL2 PRELID2 BRD2 SRSF6 SPINDOC YRDC SURF6 STEAP4 OSBP HSPD1 SGK1 BPHL CDKN1A TRIM27 PFKFB3 CTBP2 DEDD2 PLPP6 PACSIN1 PARP8 PLEKHM1 DDX39A NR2F1 MTHFD1 NRIP2 AGTPBP1 GPR180 KLHL24 RFXAP MEX3D RAB9A TMEM254 MRTFB ALG2 NEMP1 COX18 CLINT1 PIM1 FTCD TRIB1 NLRX1 UPF1 LETM2 RSRC2 ARHGAP28 HAUS5 BCORL1 UBE2D3 CXorf38 EIF3CL BHLHE40 TRPS1 OTUD1 DEPDC5 ATXN1L C5orf34 DUSP7 RSPH10B2 TRAM1L1 TBC1D20 SLC45A2 KLHL15 FOXN2 PIP4P1 TET1 TXNIP NAB2 SYT7 THAP2 ZNF24 GAPVD1 HSP90AB1 MEF2C LIN52 LTAP1 DONSON REM1 INKA2 MND1 NFIL3 LRIG3 WDR81 ZNF275 FAM13C VSTM5 SPEF1 TMEM100 POPDC3 ZNF737 NCR3LG1 VWA5B2 STX17 FOSB SOX13 MCOLN1 TBC1D31 FBRS MAT2A MAFF PRPF39 KLF16 TUBE1 GSTCD SDE2 CD276 FPGT DHFR2 MMACHC PPP2CA TOP3A WHAMM LTA STN1 PARD6A CCDC154 SIRT7 DEPP1 ZNF263 GCNT1 PHF5A ZNF33B ING1 ZBTB26 PIGC SH3TC1 LYPD3 COPB1 ATOSA AFTPH MAPK6 PAK2 BAZ2A LSMEM1 POLR2C RHEBL1 SH3GL1 SAXO3 ZBTB7A SLC39A14 EIF3A RB1CC1 NUMBL MANF ZNF772 AKR1C3 NPIPB4 DDX31 ZNF816 TAS2R5 FJX1 UBE2O SRSF7 MAPK7 SPIN4 TMEM170A CNOT9 SERTAD4 CAVIN2 GMPPB ZNF799 POLR3E CBARP NUP50 BMP4 RTKN ZKSCAN7 PAFAH2 LRRC20 POFUT4 LAMTOR3 LOC102724428 AHSA1 NHLRC4 AP3D1 TAB2 SMAD4 SMURF1 DYNLL1 CCDC93 SEC24A ALDH18A1 TFE3 TFDP2 KIAA0513 CIRBP ZSWIM8 RIN1 FAM50B SAMD8 DNAJC28 PPP1R15A UGDH CFAP92 BANP FXN AHCTF1 E2F6 JOSD1 TIPARP CEBPB GTF2H3 HSPA8 ASB6 IFITM10 CD7 EXOC3L1 RNF168 TEDC2 TMEM268 GSDMB SIRT1 RICTOR SRXN1 ZNF317 PIM3 TUBGCP5 TSC1 TRIM46 ZNF462 NPIPB5 DHRS11 USP12 PHF1 HLTF VPS26C HERPUD1 JUND DAPK3 DUSP8 STPG3 C17orf113 CAMSAP2 ARC TRERF1 GZF1 ZNF396 KATNBL1 ZNF19 TMEM143 TXNRD1 YTHDF2 ARMCX1 FASTKD3 SYVN1 KHDC4 LYSMD3 ZNF526 DNAJA4 DENND2B FAM110A MEF2D TSC22D2 C1orf52 INO80D C9orf152 RBM14 PNPLA8 ARHGAP27 FOXO6 NOP2 HSPA1B ARFGAP1 RNF152 FANCF ARFGAP3 KLF6 GOT1 IQCC ATP6V1B2 HOMER3 ELAC1 MFHAS1 TXNDC11 PPP3R1 SCUBE2 ZSWIM6 PLLP ZNF805 RCOR2 TRA2B NIPA1 LRRC8A PIGM DYRK3 POM121C TERF2IP CKS2 FLVCR1 WEE1 PITHD1 TRIM11 DYRK1A HIPK3 LFNG FILIP1L ANKRD31 CHAF1B LATS2 APOA1 IRF2BPL POGK UBAP1 TOLLIP C11orf96 SELPLG PPP1R3B TSEN2 FBXL22 KLHL21 SPATA7 SPAG9 SLC25A33 ZNF701 AMOTL2 FSD1L DR1 SENP5 SLC35A2 CCDC89 BRPF1 PEX39 MIDN ZNF35 ATL2 PRR33 MKS1 TOPORS RHBDL3 CIC PRRC1 SLC2A3 SLC22A1 PURB SMCR8 EREG EIF4A3 CCDC170 SAFB ARL8A CHORDC1 SPATA31H1 ELOVL5 DNA2 RIMKLB PJA1 LRRC59 CYP1B1 WDR20 DLG3 JUN ZBTB35 NXPH3 RAB3GAP2 TIGD2 KCNS3 CYP51A1 FBXO33 NUDT22 FASTKD5 CLK1 ANKLE2 RAB26 SPSB1 DUSP3 ZBTB43 PLEKHA2 PHF23 ADPRHL1 JPH2 SELENOS HYPK BBS10 PPP1R18 MPHOSPH10 RAB33B ALX4 PRMT3 GCLM TKT GNRH1 POLA1 NOLC1 DOHH STX3 U2AF1 EXOG TXN ARF6 KPNA4 ST13 PDGFB COG3 PTPA DTWD2 HIPK2 DNAJC3 GTF2B TPRN HSPA1A C19orf12 EHHADH GNB3 E2F7 FLCN B3GALT2 MIGA2 MIER2 HSPA5 TGIF1 C19orf38 TOB2 LYST EIF1AD LCORL FEM1B POLR1F EIF4EBP2 GNL2 ELK1 DNAJB1 RRAGC ZC3H12D LHX9 PIK3R2 SERP2 C11orf71 EIF2AK3 ZNF473 MOB2 YTHDC1 SPIN3 ZNF563 PIWIL4 PHF21A PXDC1 WAC TENT5C PRKG2 TRMT5 TXLNA H2BC6 PSRC1 SDF2L1 MOGS PAPOLA NPR2 INHA TAS1R3 LRRC58 DUSP5 HRCT1 ZNF608 PAIP2 H2BC26 PANK3 TRMT11 GADD45A CLDND1 CCDC117 TICRR NAA50 ILF2 RC3H1 ABCG4 DUSP14 PPP1R15B ZNF827 RBFA PRCC IFT70A TMX4 SPRY1 JMJD6 CC2D2B DUSP4 ZNF658 SNX22 SACS CCDC181 FBXO41 LPIN2 TSC22D4 CCDC122 PLEKHA3 HMGXB3 WFIKKN1 ZFX AKAP17A ABCF1 GZMM PAQR8 TMPRSS5 SMAD3 ASIC4 SPMIP1 DNTTIP2 UAP1L1 RASL11A NOMO3 HPF1 CASP3 LAMC3 TAS1R1 NUP133 GALM RNF169 PSME3IP1 ZBTB34 TAC1 SAXO6 SERP1 ANAPC1 CSTF3 UPF2 KCNE5 ALAS1 RGS17 IKZF2 NLRP10 NDEL1 FNIP1 CDR2L ALKBH5 VASN WNT3 FBXL12 IFT80 FOSL2 IKZF5 TMEM177 ZNF84 PLD6 RIPPLY1 KMT2C PDXDC1 TRIM45 CASTOR1 CKM CREBRF DDX6 PTGS2 LCLAT1 GDNF GAS2 MTA2 YWHAG UTP18 CC2D2A NEU1 NOXA1 SLC24A1 SACK1G CAPN7 RNF4 TCEAL9 EIF4A2 PPM1D DNASE1L2 GPATCH2L TMEM263 ETS1 SALL2 SLC23A3 ARMC5 CPSF3 CTU1 ACCS CGAS ENTPD7 MACO1 PHF13 AK6 HSPB8 ZNF311 SLC16A14 RELT USPL1 GTF2H4 FNBP4 PIAS4 TENT4A DNAJB2 OSER1 MAST4 USP31 SLC38A2 NBEAL2 NR4A1 PCK2 CYTH2 PRP4K QRFP ANKRD16 IER2 ANKRD34A TBX3 NCK1 ETNK1 PRDM4 UBN1 MAML3 CAPS DCAF8 DNAJB9 MORC3 SPTY2D1 ATF3 CPEB4 WDR26 CNTRL NHEJ1 C3AR1 OTULIN STAG2 MPIG6B FXR1 CHAC1 TCP1 CMKLR2 SELENOK KYAT3 RORA ROBO4 TFG BRF2 CPSF6 ZNF274 TCP10L EP300 RAB11FIP1 MCL1 TRIM23 PLA2G4A CEP104 SOCS5 KNOP1 GFPT1 ZFYVE1 HSP90AA1 CPT2 ZNF286A PRDM2 SPATA2L ARL5B BRD4 CNNM4 RAI1 PPP1R10 HNRNPR SLC43A2 LRRC49 TRPM7 SACK1E ABHD2 SUGT1 CLN8 ACBD3 GNPDA1 CCNL1 TEX30 SREK1 BCAR3 TEDC1 IQCN KLHL26 EIF4ENIF1 PRPF38B KDM2A TVP23B CFDP1 DUSP10 BRD1 AVL9 HTR1B ZNF579 CCNT1 KCTD5 SNX8 RAB40C CORO6 ZDHHC24 FBXO34 ZNF589 TEX10 FPGT-TNNI3K TBC1D15 ETV6 TLCD3A TRIM6 SEC16A ZFAND2A AGO2 ZCCHC3 BDH2 MAMSTR KCMF1 KDM5B PGM3 ADAT2 STIP1 SETD5 MAP1LC3B2 RAB21 HSPE1 TGDS RP2 MAPK14 USP38 USP32 RBBP9 VGLL4 BOD1 RWDD2B POU3F1 CEP126 SMNDC1 UBALD1 RAD51D FHDC1 PRMT6 PRIM1 DRD1 HNRNPAB CSRNP3 TCAP ARMCX3 GORASP2 HSPA1L KCTD21 BOLA1 NXF1 SUFU UBL3 ZNF331 TACO1 P2RX7 SNX16 B4GALNT3 NCOA5 CHKA DNAJA2 TMEM167B GDF15 THYN1 NPC1 GLTPD2 AFF4 MTIF2 WDR43 PWWP2A TIGD5 KEAP1 PATZ1 CBLB BTG2 MISP NR0B1 RTN4R TATDN3 DRAM2 SFPQ ZFP36 MRPL39 UBE2G1 AHR PSPN TIPIN PRICKLE1 DAGLB PPP1R3C MAP4K5 HK2 ABCC10 ITPRIPL2 APOBEC3C HECA GCLC ELOA NOP56 MEX3B HMOX1 TFB2M FAM13A POLR3D PITPNB ZNF773 KCNT1 BAG1 GIT1 SNAI1 OTUD3 SPACDR CHST2 OSGEPL1 SAMD4B CDC7 INSYN2B MIMS1 YKT6 HSPBAP1 ESCO1 RAD54B IFT70B PLIN2 INTS9 FZD9 FNTA HSPB1 EIF1 HIC2 KCNJ8 GSR RASD1 ALKBH8 DNAJB6 IL6R HBEGF BRICD5 CPAP UBAP1L OXLD1 ZRANB1 SIPA1L2 GNG3 MNT POLL JMY MNS1 RIT1 RGS1 MAP10 PPP1R12B PPID ZDHHC18 RNF144B MAX SGSM3 FAM53C SIX1 GJC1 RLIM BLOC1S3 UBALD2 DHX15 TMEM231 GTF2H1 ACVR1 CRKL RAPGEF5 HSPH1 VPS37A ZXDB MED13 BAZ1A TMCO6 ABHD4 DCP1A MAP2K3 HIVEP2 CENPN LPIN3 TIMM23B GAS1 TADA2B ZNF215 NDRG1 TMEM39A KLHL2 YTHDF1 FEM1A MECP2 DAPL1 NUP153 GPSM1 DUSP1 KLLN AP4E1 HLX PGD SQSTM1 CYP2E1 RNF150

Column: mmc6.xlsx-L_MT1_KDvsD_MT1_KD_deg_all-gene_name
Genes (1282): APOBEC3C RIN1 ABCF1 DCAF16 RNMT TBX18 FNIP1 ORC6 NEU1 TOLLIP TMEM39A MAP1S SMAD3 ARFGAP1 NHEJ1 GABPB1 CMKLR2 TMEM170A BHLHE40 HS1BP3 PPP1R3B ZBTB1 PAQR8 SETD1B ZBTB14 MYO18A PAFAH2 NUP50 BACH1 TMEM100 WDR33 ZNF805 TMCO6 CHAC1 GOLGA4 GNPNAT1 SH3GL1 IKZF5 ZNF396 BBS10 POLR1F GKN1 PRKG2 PRKCE SELPLG SDCBP LACTB HSPB1 CDKN1A RAD51D NUP153 SLC38A2 MOGS NFE2L2 FZD9 JPH2 DPH6 HTR1B MISP SLC19A2 TRAM1L1 AKAP5 SUCO MAX TAS1R1 GAS1 JUNB HNMT FBXO30 PSME3IP1 PRIM1 PPP4R3A SAXO6 ZNF526 ZNF71 IFT80 WDR20 PLEKHM2 GPSM1 SREK1 AP4E1 SPSB1 DNAJA1 FTCD TMEM61 ZBTB35 BOD1 SLC35C1 INSYN2B PPP1R15A RYBP DUSP7 DYRK3 TRERF1 MSANTD3 SEC16A EHHADH GAS2 ATL2 SNUPN PPP1R12B LSMEM1 MEX3B LIN52 SLC24A1 TFB2M USP32 SPEF1 ZNF488 HSPBAP1 ZNF417 BAG5 CDR2L TSPYL2 MRNIP WIPI1 CEP57L1 LTAP1 MGARP TMEM268 TATDN3 MAP2K3 BCORL1 ESCO1 CKS2 ARMCX3 ARL8A ZBTB43 ARMCX1 GADD45A BTG3 HSPD1 AKR1C3 EIF4A2 CNNM4 NUFIP2 MRTFB CORO6 CDC34 AKAP17A BAG3 SENP5 DNAJB4 PLEKHM1 TICRR RASSF1 DNASE1L2 ABHD2 CD7 C2CD2L CHMP1B NUP133 RHBDL3 C19orf38 TRMT11 BMP4 OXLD1 RWDD2B HRCT1 WHAMM CNTRL TBC1D25 MANSC1 B4GALNT3 COPB1 FAXDC2 ZCCHC2 TXLNA MEF2C PDXDC1 CREBRF RAB11FIP1 PURB SACK1E MAP4K3 DR1 EIF1 VSTM5 ZSWIM6 LYPD3 HLX ETS2 ALG2 LZTS1 PNPLA8 PIM3 ZNF547 ZNF589 TASP1 SRSF7 ASB6 JMY PACSIN1 POM121C TRIM46 ZFP42 ARF6 ZNF331 FAM53C PAIP2 ZNF654 MOB2 RTKN RIPPLY1 CSTF3 PRRC1 TIFA CFDP1 LRRC75B DNAJC2 BAZ2A MCL1 FRY SERTAD1 CBLB PDIK1L HIVEP2 PRMT3 DDX39A GPATCH2L DNAJC22 BTF3L4 ALDH18A1 HMGXB3 RORA BRICD5 FBXL12 HSPA1B TCEAL9 TMF1 AFF4 CDC37L1 PFKFB3 ZDHHC18 NR4A1 NCR3LG1 UBQLN2 PRP4K GPN2 RSBN1 OTULIN FNTA PLEKHA2 UBALD1 CCNL1 GPR75 FKRP TRIM16 C1orf52 FEM1B CCDC186 SPMIP1 NR6A1 OSBPL2 RB1CC1 ZNF773 DCAF8 TIGD5 TBC1D20 DUSP1 GALM BNIPL TXNIP PRCC TPST1 PRPF39 CLK1 KCNT1 UTP18 PRDM2 DERL3 CEP68 DONSON ABHD4 HIC2 STX5 FANCF PRDM6 VMAC ATP13A3 AP5Z1 LDLR PIGC THYN1 SLCO1C1 SPRY2 DNA2 HNRNPAB DYRK1A TST BANP ACVR1 SMG1 ZNF274 TRIM45 NAIP ZNF799 CYP51A1 PSPN ENTPD7 RBBP6 KLLN PLPP6 AGO2 SPATA31H1 HBEGF PAOX SMURF1 LMTK2 TRIM6 FPGT-TNNI3K DNAJA4 CPAP ELK1 SERP2 PPM1D ZFAND2A B3GALT2 FASTKD3 ZFYVE1 RBM14 TIPIN TAF7 SRXN1 ELAC1 DHFR2 ATP6V1B2 HPF1 TMEM177 GSDMB ALX4 TESK1 CLDND1 IRF2BPL MANF RNF144B SMNDC1 ZMYND19 RBM43 LHX9 DNAJB1 CAPS XBP1 TMEM231 E2F7 SLC23A3 ASIC4 APAF1 ULK1 ZFAND5 C11orf96 LRRC4C PLEKHA3 MRPL39 KCTD21 E2F6 SPAG9 TLCD1 RAB1A DUSP14 NXPH3 YWHAG CFAP184 ANKRD34A TRPS1 THAP2 PTGS2 MKS1 SGSM3 HSPA8 SUFU SLC39A14 VCPIP1 SNX8 RLIM LARP4 UBL3 SDE2 OSGEP SLC25A25 HERPUD1 HOMER3 TIPARP EXOG SIX1 HSPH1 PHF13 TGIF1 HSPA1A ELOA TOPORS ZNF84 CIC MIER2 CPSF6 RNF168 GOLGA6A STPG3 C5orf34 SLC45A2 LRRC59 CHAF1B SRRT TLCD3A EP300 PRR33 GMPPB DDX3X SYT7 ALAS1 NLRX1 TTC27 NUDT13 TOP3A FLCN PGD UBE2O SQSTM1 HEY1 TSEN2 GLTPD2 SPTY2D1 SIAH2 PACC1 USP7 NAA50 ZC3H12D JMJD6 AP3D1 PDXK HSPA14 CSRNP1 MND1 BAZ1A ABHD15 AVIL ARHGAP28 LCLAT1 CFAP92 PCK2 ITPRIPL2 VASN TRPM7 TXN SPACDR DNAJC25 STIP1 COX18 DNTTIP2 OSGIN1 KITLG NUMBL DYNLT2 IRAK1BP1 OSGEPL1 JUND ALKBH5 WNT3 RAB9A DYNLL1 MISFA DCP1A USPL1 HIPK3 CC2D2A CD200 SPART AFTPH NDEL1 TMEM167B AK6 UAP1L1 TMEM143 NRBF2 BRD1 FRAT2 ZNF311 TXNL1 UPF3B ETFRF1 SS18L1 AHR IFT81 YY1 ETV6 SUOX CD276 IQCC DPYS PPP1R10 SOX9 TEF MSL3B SWAP70 RGS1 KCNJ8 CCDC181 KLHL26 KHDC4 GTF2H1 QRFP PNLDC1 DEDD2 SNAI1 LAMB1 RSRC2 TNS3 RNF4 TMEM69 ADAT2 PJA1 RNF24 UBE2B BAG1 NPIPB5 SIRT1 C9 PIM1 LAMTOR3 SLC41A2 ZNF345 RC3H1 ADNP2 LRRC20 SACS VPS26A NR2F1 OSER1 GPR180 SLBP TP53BP2 GOT1 PLIN2 C1orf74 CAVIN2 PIK3CA CSRNP2 RIPK1 TFDP2 PRDM4 CCNT1 CLINT1 DUSP3 POLA1 MPIG6B KIFBP WDR55 GZMM KBTBD8 FOXO6 L3MBTL2 FILIP1L BAHD1 L3MBTL1 TRA2B KLF16 TUBGCP5 RNF20 WDR81 ZNF215 CBARP ZNF24 UBE2G1 KPNA4 C3AR1 SEC24B ZCCHC3 TENT5C LATS2 RNF169 EXOC3L1 CGAS NLRP10 HSPE1 FAM13C ZBED4 FJX1 ARC MTIF2 ATP6V1E2 DUS4L FXN EIF5 TRIB1 POU3F1 KIAA1586 APOA1 KDM6B TSC1 WFIKKN1 AKNA SERTAD4 HIPK2 SHROOM3 AKAP7 PRPF38B DDX31 ELF3 ZSWIM8 ST13 LTA KCNE4 MAP10 RIOK3 FPGT RHEBL1 RAB33B PRELID2 YTHDF3 PTPN18 TAF1A ZBTB5 GCLC FKBP4 KLHL21 HNRNPH2 HNRNPR GNRH1 RASL11A ANAPC4 POLR3E DNAJC3 FASTKD5 SLC25A33 LPIN3 TBC1D31 DENND2B ZBTB2 LETM2 DCAF4L1 CLN6 GNL2 TKT EIF2AK3 B3GALT9 FNIP2 OTUD3 RAI1 PTGFR C17orf113 MAP3K1 SRP68 RAB21 DGKE MIS12 XPA UBALD2 RAD54B EIF3CL YTHDF1 ZSCAN5A POGK BRD4 CKM ZNF763 SLC43A2 GMEB2 MCOLN1 GSTCD SLC17A5 PHF5A NEMP1 STC2 ATXN1L SLC22A14 WDR26 NOMO3 RBFA DMC1 ZNF681 SLC22A1 SHPK MORC2 PPIF MFHAS1 DRAM2 PATZ1 AHSA1 ANKRD31 TCAP LFNG ZNF816 CRY1 EIF4ENIF1 VGLL4 CNGA1 SEC24A NOLC1 RAB26 IL6R TET1 GCLM SGK1 CNOT9 RFXAP MEX3C TSKU PPP3R1 RIT1 STN1 TSC22D2 RAB5A CTBP2 RGS20 SIRT7 BARD1 TPRN TRIM27 BOLA1 RIPOR1 POPDC3 MAMSTR DTWD2 PXDC1 DNAJC28 ANKRD16 DNAJB6 JADE3 AMMECR1L ZCCHC14 C19orf12 DNAJB2 FSD1L KLHL15 PPP2CA SPATA33 TAS2R5 PTCD2 CSNK1G1 RRAGC GNA13 TSC22D4 PSRC1 UPF1 HAPSTR1 TRMT5 SETD5 ANKRD27 MTA2 RNF152 GNG3 TAS1R3 CRKL CAPN7 MTHFD1 GCNA HBP1 ZNF550 NPC1 C17orf67 IRGQ ATG101 EDNRA SAMD8 POLR2C STX3 SERP1 TLNRD1 ZFP36 DUSP8 GET4 PIAS4 H2AX AIMP2 NAA30 CHRNA10 ZBTB34 HYPK INTS9 CSGALNACT2 TMEM254 SLC30A1 NCOA5 POFUT4 KCMF1 SLC35A2 DUSP11 RASD1 TERF2IP TVP23B DAGLB CCDC93 PARP8 RAPGEF5 ZNF280D SPRY1 MXD1 FOSB ZNF470 SPIN3 ZBTB7A LPIN2 HAUS5 TMEM263 MAFF IP6K1 VWA5B2 HSPA5 DUSP10 HMOX1 GPER1 ZNF324 GNB3 PLA2G4A SPHK1 TCP1 IST1 NOP56 ACCS DNAJB9 LRRC49 SLC16A14 RBBP9 KLF6 DHX15 TBC1D15 CIRBP TRIM23 MAP4K5 CCNG2 MEX3D TNPO1 SMCR8 NOP2 ABCG4 GORASP2 RSPH10B2 DAPK3 ZNF563 ZKSCAN7 KDM5B PIK3IP1 NR0B1 KATNBL1 TEDC1 ELOVL5 NXF1 TUBE1 UPF2 TPRA1 CDC7 RELT KIF5A MYPOP ANKLE2 HSP90AA1 ACACB DHODH RIPOR2 MED26 KLHL2 PDGFB PGM3 NTAQ1 ARFGAP3 PIK3R2 GNL3 BPHL PIGM PRICKLE1 NPR2 GJC1 GCNT1 KDM2A RIOK2 AFP TUT7 EREG NDRG1 HK2 SFPQ CC2D2B ZFX NIPA1 RLF RAB40C MSL1 FRMD8 USP31 POLR3D UBN1 SACK1G YKT6 VPS37A NPIPB4 YIPF5 ADGRB2 ZNF737 SPIN4 TMPRSS5 CENPN CCDC90B GFPT1 IKZF2 DNAJA2 USP36 PEX2 FOXN2 TEX10 DHRS11 EDN1 JOSD1 TMEM88 STEAP4 DLG3 CASTOR1 KDSR NRIP2 WDR31 SYDE1 TXNRD1 OSBP ANKRD10 BLOC1S3 RP2 YTHDF2 C11orf71 CYTH2 BRPF3 WRAP53 OTUD1 PRR16 APPBP2 ADPRHL1 ZC3H15 DHX34 ZNF701 WEE1 USP38 PHLDB2 FOS VPS26C ZNF772 FOXK2 COG3 POLG TRIM11 C9orf152 ZNF460 FAM13A SOCS5 ARL5B TACO1 METTL5 SRSF6 SIPA1L2 CPSF3 MAML3 SELENOS CHKA TXNDC11 WDR73 CCDC117 NCK1 FEM1C CAMSAP2 RALA JUN ABCC10 RHBDL1 ABCB6 PIWIL4 RAB3GAP2 ATOSA INAVA ZNF451 INSIG1 TIMM23B RBM15 IFT70A LRRC8A ZFP36L1 RNF145 ATP6V1C1 MPHOSPH10 CEBPB EIF4EBP2 CPEB4 TAC1 LCORL KIAA0513 ANAPC1 RTN4R P2RX7 PHF21A DDX6 EIF4A3 ARHGAP27 ETNK1 ZNF667 ZNF598 ZDHHC24 SCYL2 PAPOLA JARID2 KBTBD3 AGTPBP1 ACTL10 SYVN1 SPINDOC ING1 REM1 CACYBP CNOT4 GTF2B DBP PARD6A HSP90AB1 ILF2 PANK2 TEDC2 CEP126 TTLL1 AKIP1 PCF11 SALL2 FHDC1 SLAIN2 INHA RGS17 UBC SMAD4 ZNF462 RGS14 BDH2 ZNF579 ALKBH8 SDF2L1 FNBP4 ZNF658 RNF150 IER2 AVL9 CLCF1 LBH H6PD AHCTF1 CPT2 SOX13 NAB2 IQCN RBM39 GZF1 TFE3 PEX39 GOLT1B UBAP1 PHF1 FBXO41 RND3 KYAT3 PITPNB FAM110A DRD1 ARMC5 GSR FEM1A RICTOR NHLRC4 MRPS24 DUSP5 TSPYL4 ALG14 GIN1 PHF23 INKA2 ZMYM3 MYC DEPP1 ZNF35 KLHL24 YRDC SOWAHC BCAR3 POM121 ZNF835 GALT MRPL16 EIF3A NCOR2 GOLPH3 CCDC170 ZNF317 ZNF596 SKP2 KMT2C H2BC26 SLC25A12 MAP1LC3B2 UBE2D3 POFUT2 FBXO34 VPS18 U2AF1 ZNF827 PPID AMDHD2 KEAP1 STX17 LYST LRRC58 SPATA7 SCAF4 GDF15 CCDC89 TTC34 GTF2H4 CSRNP3 TMEM107 MAPK14 MIDN SH3TC1 NOCT ANKRD12 SCYL1 DUSP4 MIGA2 NANP RCC1 LAMC3 FBXL22 ZRANB1 PKD1L1 BRD2 HSPA1L CHORDC1 MAPK7 PIP4P1 NBEAL2 SAFB2 ALKBH6 DOHH MECP2 USP12 YTHDC1 FOSL2 ZNF33B NUDT22 PLLP GNPDA1 WAC F2 FXR1 GAPVD1 PAK2 MEF2D TCP10L MORC3 MAPK6 MACO1 TBX3 ZNF140 CCDC71L NR4A3 NOXA1 ACBD4 MED13 KCNS3 TAB2 PPP1R3C GDNF TXNDC12 IFITM10 MAST4 SSTR1 PXMP4 LRIG3 ZNF473 FBRS STAG2 EIF1AD PRMT6 JADE1 CLCN6 ZNF608 TRAF6 BTG2 RCOR2 SNX16 PPP1R15B RFC3 BRF2 CLN8 SF1 MMACHC UBAP1L SLC2A3 PPRC1 CHST2 HNRNPF PPP1CB TOB2 BRPF1 ZNF263 CEP104 CCDC154 ZNF19 PWWP2A MNS1 PTPA HSPB8 INO80D FAM50B ZBTB26 CYP1B1 UGDH CCNT2 TMX4 MAT2A DUSP16 CXorf38 ZNF286A POLL SNX22 TFG SPATA2L HLTF ATF3 SUGT1 FLVCR1 PIK3R3 DAPL1 ZBTB21 PPP1R18 KCTD5 COA7 AKIRIN2 PPARA CDR2 TGDS MIMS1 CTU1 SURF6 SFTPD ZNF275 CNBP DEPDC5 UBXN7 GLCCI1 ROBO4 SELENOK RAB35 LYSMD3 ZNF408 CYP2E1 WDR43 SCUBE2 MAFG PLD6 ZXDB TEX30 SPEN TADA2B NFIL3 SAFB TRIB3 NUAK1 SLC51A CCDC122 CRK ETS1 PITHD1 RIMKLB PTGES3 GIT1 TENT4A AMOTL2 HECA STX1B MNT TIGD2 KCNE5 HINFP ACBD3 KNOP1 SAMD4B CASP3 FBXO33 ZNF682 GTF2H3 PANK3 NEK8
